Gene lists read by software from the paper's tables and supplementary files (Rummagene). Names were converted to human gene symbols, whatever the organism studied; row order is not kept.

Genes (10): ASIP, BNC2, DBNDD1, EIF6, HERC2, IRF4, MC1R, PPARGC1B, PRDM15, TYR
Column: 1471-2458-14-597.nxml--Skin_colour_score
Caption: Polymorphisms included in each score are shown in Table **1**  Skin colour, tanning and freckling genetic scoresGeneIRF4TYRHERC2MC1RASIPTanning scorePPARGC1BIRF4/EXOC2CALCOCO1/HOXC13PAPOLA/VRK1CPNE7/DPEP1DBNDD1PRDM15Freckling scoreBNC2EIF6

Paper: PMC4067096
